Paper: PMC7339148
Source: Rummagene, which extracts columns of genes from supplementary tables. Genes are given as human symbols even where the study used another organism, and not in the table's order.

Column: mmc2.xlsx-Table_S2-Table_S2_Mutation_enrichment_signatures_across_150_genes_for_the_lipid_enriched_and_deplete_subtypes
Caption: significantly (Fisher’s test, p value = 0.019) overrepresented in the lipid-enriched cluster (Figure 1E; **Table S2**)  Table S2. Mutation Enrichment Signatures of 150 Genes among the Lipid-Enriched and -Depleted Metabotypes, Related to Figure 1
Genes (150): SRRM2 KRT83 CACNA1C PCNT URB1 PKDREJ PCLO FLG KRT16 RELN CACNA1H ITPR3 RAPGEF4 MT-ND5 MT-CO3 PDE4DIP PRUNE2 MKI67 ROS1 CPSF1 MT-CYB PKHD1L1 PLXNA4 NF1 ADGRV1 TNXB MACF1 PLEC DNAH17 DCHS1 USH2A DNAH14 DIDO1 ASPM MAGEC1 ZNF469 SLC4A11 WNK2 FAT4 KAT6B MT-ATP6 PTEN ARID1A HERC2 MUC19 BRWD1 SZT2 DNAH8 DENND4A MYBPC3 MUC5B SPEN NEB CNOT12 LAMA1 PCDH15 MT-ND1 TP53 CLASP1 PXDNL VPS13B SYNE1 RYR2 NES DNAH7 LRP1B OBSCN MT-ND6 SCN3A FLNA NRXN2 CUL9 CELSR1 EPPK1 LYST LAMA5 S100A14 EP400 MUC17 ZFHX4 MT-CO1 MDN1 MT-ND4 FAT2 SCAF1 CLDN8 CUBN TTN PDZD2 PIK3CA PRRC2C PKHD1 PRKDC AHNAK COL18A1 ZGRF1 ATN1 NCOA6 PPFIA3 FLNC HMCN1 FSIP2 VIRMA CSMD1 DNAH1 BRCA2 PEG3 UVRAG FRAS1 ASH1L CACNA1F KMT2D TRIO WDFY4 MUC4 ZDBF2 EPHA10 CSMD3 SPTBN2 KMT2C SPEG NCOR2 FCGBP DNAH10 LAMA3 EHMT2 SBF2 ABCA13 ZBTB41 ABCA8 RYR3 SLIT2 AKAP6 HERC1 MT-CO2 DST ATM PRRC2A DNAH5 DMD EYS ACAN SORL1 BIRC6 ANK2 ABCA5 TNIK CENPF DCHS2 UNC13C
